Paper: PMC8778039
Gene lists read by software from the paper's tables and supplementary files (Rummagene). Names were converted to human gene symbols, whatever the organism studied; row order is not kept.

Column: microorganisms-10-00076.nxml--Identification
Genes (9): MME, CD4, LY86, CD8A, CD6, CD7, CD9, CD5, CD2
